Source: Rummagene, which extracts columns of genes from supplementary tables. Genes are given as human symbols even where the study used another organism, and not in the table's order.

Genes (1669): A1BG, A1CF, A2ML1, AASS, ABCA9, ABCC4, ABCC5, ABCD2, ABCD3, ABCE1, ABCF1, ABCF3, ABHD1, ABHD4, ABHD5, ACAA1, ACACA, ACACB, ACAD8, ACAD9, ACADM, ACADS, ACAT1, ACBD3, ACLY, ACMSD, ACOT1, ACOT2, ACOT8, ACOT9, ACOX1, ACOX2, ACSF2, ACSF3, ACSL1, ACSL5, ACSM3, ACSM5, ACSS2, ACSS3, ACTA2, ACTB, ACTC1, ACTN1, ACTN2, ACTN3, ACTN4, ACY1, ADH1A, ADH1B, ADH4, ADH5, ADH6, ADHFE1, ADK, ADRM1, AFG1L, AFMID, AFP, AGK, AGL, AGPS, AGTR2, AGXT2, AHCY, AHSA1, AHSG, AIDA, AIFM1, AIMP1, AIMP2, AIP, AKAP6, AKR1C3, AKT2, ALDH18A1, ALDH2, ALDH5A1, ALDOA, ALDOB, ALDOC, ALG13, AMACR, AMBP, AMT, ANKK1, ANO10, ANXA11, ANXA2, ANXA3, ANXA4, ANXA5, ANXA6, ANXA7, ANXA8, ANXA9, AP1B1, AP1G1, AP1M1, AP2A1, AP2B1, AP2S1, AP3M1, AP5M1, APEH, APEX1, APMAP, APOA1, APOA4, APOA5, APOB, APOC1, APOC3, APOD, APOE, APOH, APOL2, APOL3, APOM, APOO, AQR, ARAP1, ARCN1, ARF3, ARF4, ARF5, ARF6, ARL1, ARL2, ARL3, ARL5C, ARL8B, ARMC6, ARPC2, ARPC3, ARPC4, ARPC5, ARPIN, ARSB, AS3MT, ASAH1, ASB9, ASGR1, ASGR2, ASPG, ASPM, ASPN, ATG3, ATG4B, ATG4D, ATG9A, ATP5ME, ATP5MG, ATP5MK, ATP5PD, ATP5PO, ATRIP, ATRN, ATXN2, AZGP1, BAAT, BABAM2, BAG1, BAG2, BAHD1, BARD1, BAZ2A, BBS10, BCAP31, BCAS1, BCAS3, BCAT2, BCO2, BDH1, BDH2, BEX2, BFSP1, BHMT, BHMT2, BID, BIN3, BIVM, BLMH, BLVRB, BNIP3, BOLA2, BORA, BPHL, BPNT1, BRAF, BRCA2, BRCC3, BRIP1, BRSK1, BRSK2, BTAF1, BTF3, BUB3, BZW1, C1QB, C1QBP, C1QC, C1R, C1RL, C1S, C2CD5, C4BPA, C6orf58, CAB39, CALD1, CALR, CAP1, CAP2, CAPG, CAPZB, CARD9, CASP1, CASP3, CASP4, CASP5, CASP6, CASP7, CAVIN1, CAVIN2, CAVIN4, CBR1, CBR4, CBS, CBX3, CBY2, CCN6, CCNB3, CCR2, CCS, CCT6A, CCZ1B, CD14, CD22, CD46, CD55, CDC37, CDC42, CDC5L, CDK13, CDK5, CDK6, CDY1, CDY2A, CEBPD, CELF1, CEMIP, CENPF, CENPX, CEP290, CEP70, CEP89, CFB, CFHR1, CFHR2, CFHR3, CFHR5, CHD3, CHD6, CHD8, CHDH, CHERP, CHP1, CHST9, CIAO1, CIP2A, CIRBP, CISD1, CISD2, CKAP4, CKAP5, CLIC1, CLIC4, CLINT1, CLN6, CLOCK, CLPB, CLPP, CLPX, CLSPN, CLTB, CLU, CLYBL, CMBL, CMC2, CMPK2, CNBP, CNDP2, CNN2, CNN3, CNPY3, CNPY4, CNTD1, COASY, COG1, COG2, COMT, COP1, COPA, COPB1, COPB2, COPE, COPG1, COPS4, COPS5, COPS6, COPS7A, COPS8, COPZ1, COQ3, COQ5, COQ6, COQ7, COQ8A, COQ9, COTL1, COX11, COX17, COX5A, COX5B, COX6C, COX7C, CPN2, CPNE1, CPNE3, CPSF6, CPSF7, CPT1A, CPT2, CPTP, CPVL, CRADD, CRIP2, CRK, CRYAB, CRYL1, CRYM, CSDE1, CSK, CSN2, CSN3, CSNK2B, CSPG4, CSRP1, CSTF1, CTBP1, CTH, CTSA, CWC27, CYB5A, CYB5B, CYP21A2, DAD1, DAG1, DAO, DAOA, DARS1, DBNL, DCAF5, DCAF8, DCD, DCDC1, DCLK3, DCN, DCPS, DCTD, DCTN1, DCTN2, DCTN3, DCTN4, DCTN5, DCTN6, DCXR, DDAH1, DDAH2, DDI2, DDOST, DDX1, DDX17, DDX3X, DDX3Y, DDX4, DDX47, DDX5, DDX54, DDX55, DDX56, DECR1, DECR2, DEFA1, DERA, DGCR8, DGKD, DGKK, DHCR7, DHFR, DHRS1, DHRS2, DHRS4, DLD, DMAC2L, DMBT1, DMD, DMKN, DNAJC3, DNAJC7, DNAJC9, DNM1L, DNM2, DNPEP, DNPH1, DOCK9, DPF1, DPH7, DPM1, DPM3, DPYS, DSC1, DSG1, DSG4, DUS3L, EBP, ECH1, ECI1, ECI2, ECSIT, EEF1A1, EEF1B2, EEF1D, EEF1G, EEF2, EFHC2, EFHD1, EFHD2, EGR3, EHBP1, EHD1, EHD2, EHD3, EHD4, EIF1, EIF2A, EIF2D, EIF3A, EIF3B, EIF3D, EIF3E, EIF3F, EIF3G, EIF3H, EIF3I, EIF3K, EIF3M, EIPR1, ELAVL1, ELOC, EMC2, EMC7, EMC8, ENPP2, EP400, EPHB3, EPPK1, ERAL1, ERAP1, ERCC3, ERI3, ERO1A, ERP29, ERP44, ERVMER34-1, ESCO1, ESRP2, ESRRB, ESYT2, ETFA, ETFB, ETHE1, ETV7, EVPL, EXOC1, EXOC3, EXOC5, EXOC7, FABP1, FABP4, FABP5, FABP7, FAHD1, FANCG, FAS, FASTKD4, FAT1, FAT3, FAXC, FBH1, FBLN1, FBLN7, FBN1, FBXL7, FBXL8, FBXO40, FBXW12, FCN1, FCN2, FDPS, FERMT3, FES, FGD1, FGD4, FGD6, FGF12, FGGY, FGL1, FHIT, FHL1, FHL2, FIBP, FIS1, FKBP2, FKBP3, FKBP4, FKBP5, FKBP8, FKBP9, FLII, FLNA, FLNB, FLOT1, FLT3, FMO3, FMO4, FMO5, FMR1, FN1, FN3K, FNTA, FOXK1, FOXO1, FRAS1, FREM1, FRY, FSCN1, FTCD, FUBP1, FUBP3, FUS, FXR1, FXYD5, FYN, G3BP1, G6PD, GAA, GALE, GALK1, GALK2, GALM, GALT, GAMT, GANAB, GAR1, GAS2, GATB, GATD1, GATD3, GATM, GBF1, GBP1, GCAT, GCDH, GCHFR, GCKR, GFAP, GFM1, GFPT1, GGCT, GGH, GGT7, GID8, GINS4, GIPC1, GIPC2, GLDC, GLIS3, GLOD4, GLRX, GLRX3, GLRX5, GMDS, GMPPA, GMPPB, GMPR2, GNA11, GNA13, GNAI1, GNAI2, GNAI3, GNAQ, GNAS, GNE, GNMT, GNPNAT1, GPD2, GPHN, GPR18, GPT2, GPX1, GPX2, GPX3, GPX4, GRB2, GRHPR, GRM4, GRM8, GRSF1, GSDMB, GSTA1, GSTA2, GSTA3, GSTA5, GSTK1, GSTM1, GSTM3, GSTM4, GSTM5, GSTO1, GSTP1, GSTT2, GSTZ1, GSX1, GYS2, H2AJ, H2AZ1, HABP2, HACD3, HACL1, HADHA, HADHB, HAGH, HAO1, HAO2, HAUS3, HAX1, HBB, HBD, HBZ, HCCS, HDAC1, HDDC3, HDGF, HDHD2, HDHD3, HDHD5, HEBP1, HEBP2, HEXB, HFM1, HGD, HGH1, HGS, HHLA1, HIBCH, HINT1, HINT2, HINT3, HLA-DPA1, HLA-DPB1, HLTF, HM13, HMGB1, HMGCL, HMOX1, HMOX2, HNMT, HNRNPC, HNRNPD, HNRNPF, HNRNPK, HNRNPL, HNRNPM, HNRNPR, HNRNPU, HOGA1, HPRT1, HSCB, HSD17B10, HSDL2, HSF2, HSPA5, HSPA8, HSPA9, HSPB1, HSPB6, HTRA2, HUNK, HUS1, HYOU1, IBTK, IDE, IDH3A, IDH3B, IDH3G, IDI1, IER5L, IFIT1, IFIT2, IFIT3, IFT27, IFT74, IFT81, IGBP1, IGFBP2, IGLL5, IKBIP, ILF2, ILF3, ILK, INHBC, INTS13, IPMK, IRAG2, IRF4, ISG15, ISOC1, ISOC2, ITIH1, ITIH2, ITIH4, ITIH5, ITPKC, ITSN1, ITSN2, IVD, JCHAIN, JMJD6, JMJD8, KCMF1, KCNQ2, KCNQ5, KCNRG, KCNS3, KDM3A, KHK, KHSRP, KIF5A, KIF5B, KLC4, KLF10, KLK10, KMT2A, KPLCE, KPNB1, KYAT3, L1CAM, LACRT, LACTB, LAMA2, LAMB2, LAMP2, LAP3, LASP1, LBP, LCN1, LCN15, LCN2, LDHA, LDHB, LDHD, LEMD3, LENG9, LHPP, LIMD1, LIMS1, LIN7A, LIN7C, LMAN1, LMAN2, LMCD1, LMNA, LMNB1, LMNB2, LNX2, LPAR6, LPP, LRIF1, LRIG1, LRP1, LRP1B, LSM1, LSM12, LSM2, LTBP4, LUC7L, LUM, LUZP1, LYST, MADD, MAGOHB, MAMDC4, MANF, MAP4, MAPDA, MARCO, MARF1, MARK1, MAST3, MAT2B, MATN1, MATR3, MAVS, MBL2, MBNL1, MBNL2, MCAT, MCCC1, MCCC2, MCEE, MCF2L, MCL1, MCTS1, MCUR1, MDN1, MECR, MED14, MED18, MED23, MEGF8, MEIOSIN, MEMO1, MESD, MFAP4, MGLL, MGME1, MGMT, MGST1, MGST2, MIER2, MIF, MIPEP, MISP, MKLN1, MLEC, MLF2, MLH1, MLST8, MLX, MMAA, MMAB, MMEL1, MMP13, MMP17, MMP21, MOB4, MOCS1, MOCS3, MOG, MOGS, MOV10, MPC1, MPC1L, MPDZ, MPI, MPP2, MRI1, MRM1, MRM3, MRPL28, MRPL58, MRS2, MSH3, MSRA, MSRB2, MT-ATP6, MT-CO2, MT-CYB, MTAP, MTARC1, MTARC2, MTCH2, MTFP1, MTHFS, MTMR3, MTUS1, MTX1, MTX2, MTX3, MUCL1, MUSK, MVP, MX1, MYCBP, MYD88, MYG1, MYH1, MYH10, MYH11, MYH14, MYH15, MYH7B, MYH9, MYL6B, MYO1B, MYO1C, MYO1H, MYO5C, MYO7A, MYPN, MYRIP, MYT1, N4BP2, NAA10, NAA16, NAAA, NACA, NAGA, NAGK, NAGS, NAIP, NALCN, NAMPT, NASP, NAV2, NAV3, NBEA, NCK1, NCKAP1, NCKAP1L, NCLN, NDRG1, NDRG2, NDUFAF1, NDUFS7, NEDD8, NEK5, NEK6, NEK7, NEK9, NELL1, NFKB1, NFS1, NFU1, NHP2, NID1, NIP7, NIT1, NIT2, NLRC4, NMD3, NME1, NME2, NMRK1, NNMT, NOB1, NOC3L, NOL10, NOL8, NOLC1, NOMO2, NONO, NOP14, NOX5, NPLOC4, NPM1, NPR2, NPTX2, NQO2, NR1I2, NRG1, NRSN1, NSD1, NSF, NSUN2, NSUN4, NSUN6, NT5C, NT5C3A, NTAN1, NTMT1, NUBP1, NUBP2, NUBPL, NUDC, NUDT21, NUDT4, NUDT5, NUDT6, NUDT8, NUP35, NUP37, NUP43, NUP50, NUP54, NUP58, OAT, OBSCN, ODAD2, ODR4, OFD1, OGDHL, OLA1, OLFM4, OPA1, OPA3, OPLAH, OR2T2, OR3A2, OR3A3, ORM1, OS9, OSBP, OSGEP, OSTC, OSTF1, OTC, OTUB1, OVCA2, OVCH1, OXSM, OXSR1, P2RX2, P2RX7, P3H1, P4HA1, P4HA3, P4HB, PA2G4, PAAF1, PABPC1, PABPC3, PABPC4, PABPN1, PAFAH1B1, PANK3, PANK4, PARK7, PARP1, PARP12, PARP9, PARVA, PATE1, PAXX, PBLD, PBRM1, PCBP1, PCBP2, PCBP3, PCCA, PCCB, PCID2, PCLO, PCNA, PCYT1B, PDE12, PDE4D, PDE6A, PDE6C, PDE8B, PDIA3, PDIA4, PDIA5, PDIA6, PDILT, PDK1, PDK2, PDK3, PDPR, PDXK, PEBP1, PECR, PEF1, PELO, PEPD, PERM1, PEX6, PFDN1, PFDN2, PFDN5, PGAM1, PGAM4, PGAM5, PGBD3, PGK1, PGK2, PGM1, PGM2, PGM3, PGS1, PHB1, PHB2, PHF7, PHGDH, PHKG2, PHPT1, PHYH, PI16, PID1, PIGR, PIMREG, PIN1, PIN4, PIP, PIR, PISD, PKD1, PKN3, PKP1, PLCB4, PLCD3, PLCH1, PLD3, PLEC, PLIN2, PLIN3, PLOD2, PLOD3, PLP2, PLPBP, PMM1, PMM2, PMPCB, PMVK, PNKP, PNPO, PNPT1, POF1B, POGLUT2, POLR1C, POLR2A, POLR2C, POLR2L, PON1, PON2, PON3, POTEF, POTEJ, PPCS, PPIA, PPIB, PPID, PPIE, PPIH, PPIL1, PPIL3, PPM1K, PPM1L, PPME1, PPOX, PPP1CA, PPP1CB, PPP1R3A, PPP2R1A, PPP4C, PPP5C, PPP6R3, PPRC1, PPT1, PQBP1, PRDX1, PRDX2, PRDX3, PRDX4, PRDX5, PRDX6, PRELP, PREP, PRG4, PRKAG2, PRKRA, PRMT1, PRPF19, PRPH, PRPS1, PRPS2, PRR7, PRRC1, PRSS3, PRTN3, PSMD1, PSMD2, PSMD4, PSMD5, PSMD7, PSMD8, PSMD9, PSME1, PSME2, PSME3, PSME4, PSMF1, PSMG3, PSMG4, PSPC1, PTBP1, PTER, PTGES2, PTGR1, PTGR3, PTH2, PTH2R, PTPA, PTPRD, PTPRF, PUF60, PURA, PURB, PUS7, PXK, PYCR2, PYGB, PYGL, QDPR, QKI, RAB10, RAB12, RAB14, RAB15, RAB1B, RAB21, RAB24, RAB2A, RAB37, RAB44, RAB5A, RAB5C, RAB6B, RAB7A, RAB8A, RABL3, RABL6, RAC2, RALY, RAN, RAP1A, RAP1B, RAP1GDS1, RAP2A, RAP2C, RARB, RBBP4, RBBP7, RBBP9, RBKS, RBM14, RBM4, RBM46, RBM47, RBM4B, RBM8A, RCC1, RCE1, RCN1, RDH11, RDH13, RDH14, RDH16, REEP6, RERE, RFC2, RFESD, RFK, RFNG, RFX8, RGL2, RGN, RGPD3, RGS11, RGS4, RHEB, RHOC, RIDA, RIGI, RIPK1, RMDN3, RO60, ROBO2, ROCK1, ROCK2, ROS1, RP1L1, RPA1, RPAP1, RPGRIP1L, RPIA, RPL14, RPN1, RPN2, RPS19BP1, RPTOR, RRAGC, RRAS, RRAS2, RRBP1, RSU1, RTCA, RTCB, RTKN, RTN3, RTN4, RUVBL1, RXRA, S100A6, S100P, SAA2, SAA4, SAE1, SAMM50, SAP18, SAR1A, SAR1B, SARDH, SARNP, SAT2, SAXO1, SBDS, SBSN, SCFD1, SCLY, SCN2A, SCN3A, SCO1, SCO2, SCP2, SCPEP1, SCRN2, SCYL1, SDC2, SDF2, SDHA, SDHB, SDSL, SEC13, SELENOF, SELENOO, SEPHS2, SEPTIN4, SEPTIN6, SEPTIN7, SEPTIN8, SEPTIN9, SERPINA1, SERPINA3, SERPINE1, SERPINF1, SERPINF2, SETX, SF3A3, SF3B4, SFPQ, SFXN1, SFXN5, SGCD, SGPL1, SGTA, SHC1, SHPK, SHPRH, SIAE, SIM2, SIN3A, SKA2, SKA3, SKIC2, SKIC8, SKIL, SLC25A10, SLC25A15, SLC25A28, SLC25A30, SLC25A6, SLC26A3, SLC9D1, SMAD4, SMARCB1, SMC3, SMC6, SMG1, SMOC1, SMOC2, SMU1, SNAI1, SND1, SNF8, SNRPA, SNRPD2, SNRPD3, SNTB1, SNX1, SNX12, SNX15, SNX17, SNX18, SNX2, SNX3, SNX33, SNX5, SNX6, SNX9, SOCS2, SP7, SPAG1, SPAG9, SPCS3, SPEF2, SPG21, SPG7, SPIDR, SPRY4, SPSB1, SPSB2, SPTA1, SPTBN1, SPTLC2, SRP54, SRP68, SRP72, SRPRA, SRRM2, SRRM3, SRSF1, SRSF3, SRSF5, SRSF6, SRSF7, SRSF8, SRSF9, SRXN1, SSBP1, SSPN, SSX2, ST6GAL1, STAM, STAT1, STC1, STIM1, STIP1, STK10, STK24, STOM, STOX2, STRAP, STUB1, STX17, SUGT1, SULT1A1, SULT1A2, SULT1B1, SULT1E1, SULT2A1, SUMF1, SUMF2, SUN2, SUOX, SUPT20H, SUPT4H1, SURF1, SURF4, SUSD2, SYBU, SYF2, SYK, SYNC, SYNM, TACC2, TACO1, TAF15, TAOK3, TAPBP, TBCB, TBCE, TBL2, TCEA1, TCTN2, TEAD2, TENM3, TERT, TES, TEX26, TFAM, TFDP2, TFG, TFRC, TGM2, TGM3, TGS1, THADA, THOC3, THOC6, THYN1, TIAL1, TIAM2, TIMM10, TIMM13, TIMM22, TIMM44, TIMM50, TIMM8B, TIMM9, TIPRL, TJP2, TKT, TLN1, TLN2, TLR9, TM2D1, TMC2, TMED2, TMED4, TMED5, TMED7, TMED9, TMEM63C, TMOD1, TMOD3, TMTC4, TNPO2, TOMM40, TOR1A, TOR1B, TPD52, TPD52L1, TPD52L2, TPM1, TPM2, TPM3, TPM4, TPMT, TPP1, TPP2, TPRG1, TPRG1L, TPRKB, TPT1, TPTE2, TRA2A, TRA2B, TRADD, TRAF3IP2, TRAP1, TRAPPC14, TRIM21, TRIM28, TRIM6, TRIP6, TRIT1, TRNT1, TRPA1, TRPM3, TSFM, TSNAX, TTC1, TTC17, TTC22, TTC38, TTC7B, TTC9C, TTLL2, TTPA, TUBG2, TUFM, TUT4, TWF1, TWF2, TXLNA, TXNL1, TXNRD1, TXNRD2, TYRP1, U2AF1, UAP1, UBA1, UBA5, UBAC1, UBAC2, UBE2F, UBE2K, UBE2M, UBE2N, UBE4A, UBR3, UBXN6, UCHL3, UCHL5, UCK1, UCKL1, UEVLD, UFC1, UFD1, UFL1, UFSP2, UGDH, UMPS, UNC5B, UPB1, UPF2, UQCC2, UQCRB, UQCRC1, UQCRC2, UQCRH, USH1C, USO1, VAPB, VASP, VAT1, VAV2, VAV3, VBP1, VCAM1, VCAN, VDAC1, VDAC2, VDAC3, VN1R5, VPS25, VPS26C, VPS28, VPS29, VPS35, VPS36, VPS4A, VPS4B, VSIG8, VSX2, VTA1, VWA8, VWDE, WBP2, WDFY1, WDFY3, WDR1, WDR12, WDR13, WDR18, WDR19, WDR26, WDR37, WDR45, WDR5, WDR77, WDR82, WDR87, WIPI2, WNK3, WNT2, WWC3, XDH, XIAP, XIRP2, XPNPEP1, XRCC5, XRCC6, XRN1, XRRA1, XYLB, YBEY, YPEL5, ZBBX, ZBTB4, ZER1, ZFYVE19, ZG16B, ZIC2, ZNF24, ZNG1F, ZNRF2
Column: mmc3.xlsx-liver_2-DE-Protein
Caption: Supplementary material

Paper: PMC5430161 (part 2 of 2)
